Gene lists read by software from the paper's tables and supplementary files (Rummagene). Names were converted to human gene symbols, whatever the organism studied; row order is not kept.

Genes (734): ABCA2, ABCC1, ABL1, ACP2, ACTB, ACTG1, ACVR1B, ACVR1C, ACVR2A, ACVR2B, ADGRB1, ADORA3, AGRN, AIFM1, AMHR2, ANGPT1, ANGPT2, AP1B1, AP1M2, AP1S1, AP3B1, AP3B2, AP3M1, AP3M2, AP4B1, AP4M1, AREG, ARSG, ASAH1, ASAH2, ASAH2B, ATF4, ATF6B, ATG13, ATG14, ATG16L2, ATG3, ATG4A, ATG4B, ATM, ATP6AP1, ATP6V0A1, ATP6V0A2, ATP6V0A4, ATP6V0C, ATP6V1H, ATR, BAMBI, BAX, BBC3, BCL2, BCL2A1, BCL2L1, BCL2L11, BCL6, BDKRB2, BECN1, BID, BIRC3, BIRC5, BMP4, BMP5, BMP6, BMPR1A, BNIP3, BRAF, BRCA1, BTC, CAMK2D, CAMK2G, CAPN1, CAPN2, CARD18, CARD8, CARD9, CASP1, CASP2, CASP5, CASP6, CASP8, CBLC, CCL13, CCL14, CCL15, CCL16, CCL18, CCL19, CCL20, CCL22, CCL23, CCL24, CCL26, CCL28, CCL3, CCL3L1, CCL3L3, CCL4, CCL4L1, CCL4L2, CCL5, CCL7, CCNB1, CCNB2, CCND1, CCND2, CCND3, CCNE1, CCNG2, CCR1, CCR10, CCR2, CCR5, CCR6, CCR7, CCR8, CCR9, CD164, CD27, CD36, CD40, CD40LG, CD44, CD47, CD63, CD68, CD82, CDKN1A, CDKN1B, CDKN2A, CDKN2D, CEBPB, CERS4, CERS6, CFLAR, CHEK1, CHEK2, CHRD, CHRM1, CHRM2, CHUK, CLCF1, CLN3, CLTA, CLTC, CLTCL1, CMC4, CNTF, CNTFR, COL1A1, COL1A2, COL2A1, COL4A3, COL4A4, COL4A5, COL6A1, COL6A2, COL6A5, COL6A6, COL9A1, COL9A2, CREB1, CREB3L1, CREB3L2, CREB3L3, CREB3L4, CREB5, CREBBP, CRKL, CRLF2, CRTC2, CSF2RA, CSF2RB, CSF3, CSNK1E, CTNS, CTSA, CTSB, CTSC, CTSD, CTSE, CTSG, CTSH, CTSL, CTSS, CTSV, CTSW, CTSZ, CTU2, CUL1, CXCL1, CXCL10, CXCL11, CXCL12, CXCL13, CXCL16, CXCL2, CXCL5, CXCL8, CXCR2, CXCR3, CXCR4, CXCR5, CXCR6, CYCS, DAB2IP, DAG1, DAXX, DCN, DDB2, DDIT3, DEGS1, DFFA, DFFB, DNAJC25, DNAJC25-GNG10, DNASE2, DNASE2B, DNM1L, EDA2R, EDAR, EDN1, EFNA1, EFNA3, EFNA4, EFNA5, EI24, EIF2S1, EIF4B, EIF4E1B, EIF4E2, EIF4EBP1, EP300, EPHA2, EPO, EPOR, ERN1, F2R, FASLG, FBXO32, FCER1A, FCER1G, FGF14, FGF16, FGF17, FGF18, FGF19, FGF2, FGF20, FGF22, FGF23, FGF4, FGF5, FGF6, FGF8, FGF9, FGFR2, FLT1, FLT3, FLT3LG, FOS, FOXO3, FOXO4, FYN, G6PC1, G6PC2, GAA, GAB2, GABARAP, GABARAPL1, GABARAPL2, GADD45A, GALC, GALNS, GBA1, GDF1, GDF5, GDF6, GGA1, GGA3, GH1, GHR, GNAI3, GNAQ, GNB1, GNB4, GNB5, GNG10, GNG11, GNG12, GNG13, GNG2, GNG3, GNG4, GNG8, GNGT1, GNPTAB, GNS, GORAB, GP1BB, GP5, GP6, GP9, GRB2, GRM1, GSK3B, GTSE1, GUSB, GYS1, GYS2, GZMB, HBEGF, HGSNAT, HMMR, HOMER1, HOMER3, HRK, HSP90AA1, HSP90AB1, HTRA2, IBSP, ICAM1, ID2, IFNA1, IFNA13, IFNA16, IFNA17, IFNA21, IFNA4, IFNA5, IFNA6, IFNA7, IFNA8, IFNAR1, IFNAR2, IFNB1, IFNG, IFNGR1, IFNGR2, IFNK, IFNL1, IFNL3, IFNLR1, IFNW1, IGF1R, IGF2, IKBKB, IL10RA, IL11, IL11RA, IL12A, IL12B, IL12RB1, IL12RB2, IL13, IL13RA1, IL15, IL15RA, IL17A, IL17B, IL18, IL18RAP, IL19, IL1B, IL1R2, IL2, IL20, IL21, IL21R, IL22RA1, IL22RA2, IL23A, IL23R, IL25, IL26, IL2RA, IL4, IL4R, IL6, IL6ST, IL7R, IL9, IL9R, INHBA, INHBC, INHBE, INS, INS-IGF2, INSR, IRS1, IRS4, ITCH, ITGA1, ITGA10, ITGA11, ITGA2, ITGA3, ITGA4, ITGA5, ITGA7, ITGA8, ITGA9, ITGB3, ITGB4, ITGB6, ITGB7, ITGB8, ITPR1, ITPR2, ITPR3, JAG1, JAK1, JAK3, JMJD7, JMJD7-PLA2G4B, KDR, KIT, KITLG, LAMA1, LAMA3, LAMA4, LAMA5, LAMB1, LAMC1, LAMC2, LAMC3, LAMP3, LAPTM4A, LAPTM5, LEFTY1, LEFTY2, LEP, LEPR, LGMN, LIF, LITAF, LMNB1, LPAR2, LTB, LTBR, M6PR, MANBA, MAP2K1, MAP2K4, MAP2K7, MAP3K14, MAP3K5, MAP3K7, MAP3K8, MAPK1, MAPK10, MAPK12, MAPK13, MAPK3, MAPKAPK2, MDM4, MEFV, MET, MFSD8, MLKL, MLST8, MMP14, MMP3, MOCS2, MS4A2, MTCP1, MTOR, MYC, NAGPA, NAIP, NAPSA, NCK1, NCK2, NFATC2, NFKB1, NFKBIA, NFKBIB, NFS1, NLRC4, NLRP3, NOD1, NOD2, NODAL, NOS3, NR4A1, NRAS, NRG1, NRG3, NSMAF, NTRK1, OPRD1, OSMR, PAK4, PARP2, PARP3, PARP4, PCK1, PDGFA, PDGFC, PDGFD, PDPK1, PERP, PF4, PF4V1, PGF, PHLPP1, PHLPP2, PIK3C3, PIK3CA, PIK3CD, PIK3CG, PIK3R2, PIK3R3, PIK3R4, PKN1, PLA2G15, PLA2G4B, PLA2G4C, PLA2G4D, PLA2G4F, PLCB1, PLCB2, PLCG1, PLCG2, PLD1, PLD2, PLEKHO2, PLK1, PLK4, PMAIP1, POMP, PPBP, PPM1D, PPP2CA, PPP2CB, PPP2R1A, PPP2R2B, PPP2R2C, PPP2R3B, PPP2R5A, PPP2R5B, PPP2R5C, PPP2R5D, PPP2R5E, PPP3CB, PPP3CC, PPP3R2, PPT1, PRKAA1, PRKAB1, PRKAB2, PRKAG2, PRKAG3, PRKCB, PRKCG, PRL, PRLR, PRMT1, PSAP, PSAPL1, PSMA1, PSMA7, PSMA8, PSMB10, PSMB11, PSMB3, PSMB4, PSMB5, PSMB6, PSMC2, PSMC5, PSMD1, PSMD12, PSMD13, PSMD14, PSMD2, PSMD4, PSMD6, PSMD8, PSME1, PSME2, PSME3, PSMF1, PSTPIP1, PTGS2, PTK2, PTPN13, PXN, PYDC1, RAF1, RAG1, RBL2, RBX1, RCHY1, RELN, RELT, RIPK1, RIPK2, RIPK3, ROCK1, ROCK2, RPRM, RPS6, RPS6KA4, RPS6KA5, RPS6KB1, RPS6KB2, RPTOR, RTEL1, RXRA, S1PR1, S1PR2, S1PR4, S1PR5, SELE, SERPINB5, SERPINE1, SESN2, SESN3, SFN, SGK1, SGK2, SGK3, SGPP2, SGSH, SH2D2A, SHC1, SHC2, SHC3, SHISA5, SIAH1, SKP1, SLC11A1, SLC11A2, SLC2A4, SMAD1, SMAD2, SMAD3, SMAD6, SMAD7, SMAD9, SMPD1, SMURF1, SMURF2, SOS1, SOS2, SPHK1, SPHK2, SPP1, SPTA1, SPTAN1, SPTLC3, STAT5A, STEAP3, STK11, STK4, SV2A, SV2B, SYK, TAB3, TCIRG1, TCL1A, TCL1B, TEK, TFDP1, TGFA, TGFB1, TGFB2, TGFB3, TLR2, TLR4, TNC, TNF, TNFAIP3, TNFRSF10A, TNFRSF10C, TNFRSF10D, TNFRSF12A, TNFRSF13B, TNFRSF13C, TNFRSF14, TNFRSF17, TNFRSF18, TNFRSF19, TNFRSF1A, TNFRSF1B, TNFRSF21, TNFRSF25, TNFRSF6B, TNFRSF8, TNFRSF9, TNFSF10, TNFSF13B, TNFSF15, TNFSF18, TNFSF4, TNFSF9, TNN, TNR, TNXB, TP53AIP1, TP53I3, TP73, TPP1, TRADD, TRAF3, TRAF5, TRAF6, TRIP6, TSC1, TSC2, TSLP, TST, TUBA1A, TUBA1B, TUBA1C, TUBA3D, TUBA3E, TUBA4A, TUBAL3, ULK1, URM1, VEGFA, VEGFC, VEGFD, XCL1, XCL2, XIAP, YWHAB, YWHAE, YWHAG, YWHAH, YWHAZ, ZFP91, ZFYVE16
Column: Table_2.xls-Sheet1-Unnamed_7
Caption: unrelated results due to software recognition errors are removed ( Supplementary Tables 1 , **2**)  Genesets of 10 hallmarker  Click here for additional data file

Genes (775): ABCC1, ABL1, ACADM, ACOX1, ACSL1, ACSL3, ACSL5, ACTB, ACTG1, ACTN2, ACVR1B, ACVR1C, ACVR2A, ACVR2B, ADIPOQ, ADORA3, AFP, AJUBA, AMHR2, ANGPT1, ANGPT2, ANGPTL4, ANK3, AOX1, APC, APC2, APOA1, APOC3, AREG, ARHGEF12, ARRB1, ASAH1, ASAH2, ASAH2B, ATF4, ATF6B, ATP1A1, ATP1A4, ATP1B4, ATP2A2, AXIN1, BAIAP2, BAMBI, BAX, BBC3, BCL2, BCL2L1, BCL2L11, BDKRB2, BDNF, BID, BIRC5, BMP4, BMP5, BMP6, BMPR1A, BOC, BRAF, BRAP, BRCA1, BTC, CACNA1C, CACNA1E, CACNA1G, CACNA1H, CACNA1I, CACNA1S, CACNA2D2, CACNA2D3, CACNB1, CACNB2, CACNB3, CACNB4, CACNG1, CACNG2, CACNG3, CACNG5, CACNG6, CACNG7, CACYBP, CALM1, CALM2, CALM3, CALML5, CALML6, CAMK2D, CAMK2G, CAV2, CAV3, CBLC, CCN2, CCND1, CCND2, CCND3, CCNE1, CD14, CD36, CD44, CD63, CDH1, CDKN1A, CDKN1B, CERS4, CERS6, CHKA, CHKB, CHPT1, CHRD, CHRM1, CHRM2, CHUK, CISH, CMC4, CNTF, CNTFR, COL1A1, COL1A2, COL21A1, COL2A1, COL4A3, COL4A4, COL4A5, COL6A1, COL6A2, COL6A5, COL6A6, COL9A1, COL9A2, CRB2, CREB1, CREB3L1, CREB3L2, CREB3L3, CREB3L4, CREB5, CREBBP, CRKL, CRLF2, CRTC2, CSF2RA, CSF2RB, CSF3, CSNK1A1L, CSNK1D, CSNK1E, CSNK1G1, CSNK1G2, CSNK2A3, CSNK2B, CTBP2, CTNNA3, CTNNB1, CTNNBIP1, CTNND1, CTSD, CTSL, CUL1, CXXC4, DAAM1, DAAM2, DAXX, DBI, DCN, DDIT3, DDX5, DEGS1, DGKB, DGKD, DGKE, DGKH, DGKI, DGKK, DGKZ, DIO1, DKK1, DKK2, DKK4, DLG1, DLG3, DLG4, DNAJC25, DNAJC25-GNG10, DUSP1, DUSP16, DUSP3, DUSP4, DUSP8, DUSP9, DVL1, DVL2, DVL3, EFNA1, EFNA3, EFNA4, EFNA5, EHHADH, EIF4B, EIF4E1B, EIF4E2, EIF4EBP1, ELK4, EP300, EPHA2, EPO, EPOR, ETS1, EZR, F2R, FABP1, FABP2, FABP4, FADS2, FARP2, FASLG, FCER1A, FCER1G, FGF14, FGF16, FGF17, FGF18, FGF19, FGF2, FGF20, FGF22, FGF23, FGF4, FGF5, FGF6, FGF8, FGF9, FGFR2, FLNA, FLNB, FLNC, FLT1, FOS, FOSL1, FOXO3, FOXO4, FRAT1, FRMD1, FRMD6, FXYD2, FYN, FZD2, FZD4, FZD6, FZD7, FZD9, G6PC1, G6PC2, GAB2, GADD45A, GAS1, GATA4, GDF1, GDF5, GDF6, GFAP, GH1, GHR, GK, GK3, GLI1, GLI2, GNAI3, GNAQ, GNB1, GNB4, GNB5, GNG10, GNG11, GNG12, GNG13, GNG2, GNG3, GNG4, GNG8, GNGT1, GPC1, GPC3, GPCPD1, GRB2, GRIN1, GRIN2A, GRIN2B, GSK3B, GYS1, GYS2, HBEGF, HCLS1, HDAC2, HDAC3, HIF1A, HMGCS2, HOXD10, HPSE, HSP90AA1, HSP90AB1, HSPA1A, HSPA1B, HSPA6, HSPA8, HTR7, IBSP, ID2, IFNA1, IFNA13, IFNA16, IFNA17, IFNA21, IFNA4, IFNA5, IFNA6, IFNA7, IFNA8, IFNAR1, IFNAR2, IFNB1, IFNG, IFNGR1, IFNGR2, IFNK, IFNL1, IFNL3, IFNLR1, IFNW1, IGF1R, IGF2, IHH, IKBKB, IL10RA, IL11, IL11RA, IL12A, IL12B, IL12RB1, IL12RB2, IL13, IL13RA1, IL13RA2, IL15, IL15RA, IL19, IL1B, IL1R2, IL2, IL20, IL21, IL21R, IL22RA1, IL22RA2, IL23A, IL23R, IL27RA, IL2RA, IL4, IL4R, IL6, IL6ST, IL7R, IL9, IL9R, ILK, INHBA, INHBC, INHBE, INS, INS-IGF2, INSR, IQGAP1, IRF9, IRS1, ITGA1, ITGA10, ITGA11, ITGA2, ITGA3, ITGA4, ITGA5, ITGA7, ITGA8, ITGA9, ITGB2, ITGB3, ITGB4, ITGB6, ITGB7, ITGB8, ITPR1, ITPR2, ITPR3, JAK1, JAK3, JMJD7, JMJD7-PLA2G4B, JUND, KAT2A, KAT2B, KDR, KIT, KITLG, KSR1, KSR2, LAMA1, LAMA3, LAMA4, LAMA5, LAMB1, LAMC1, LAMC2, LAMC3, LAMTOR3, LEFTY1, LEFTY2, LEP, LEPR, LIF, LIMD1, LPAR2, LRP2, LRP5, LRP6, LUM, LY6G5B, MAP2K1, MAP2K4, MAP2K7, MAP3K1, MAP3K12, MAP3K13, MAP3K14, MAP3K2, MAP3K20, MAP3K3, MAP3K4, MAP3K5, MAP3K6, MAP3K7, MAP3K8, MAP4K1, MAP4K2, MAP4K4, MAPK1, MAPK10, MAPK12, MAPK13, MAPK3, MAPK8IP1, MAPK8IP3, MAPKAPK2, MAPKAPK5, MAX, ME1, MECOM, MED12, MED12L, MED13, MED17, MED24, MED27, MED30, MEF2C, MET, MKNK2, MLST8, MOB1A, MS4A2, MTCP1, MTOR, MYC, NANOG, NANOGP8, NCK1, NCK2, NCOA1, NCOA3, NCOR1, NECTIN2, NECTIN3, NF1, NFATC2, NFATC4, NFKB1, NFKB2, NKD1, NKD2, NODAL, NOS3, NOTCH3, NOTCH4, NR1H3, NR4A1, NRAS, NRG1, NRG3, NSMAF, NTF3, NTRK1, NTRK2, NUDT16L1, OPRD1, OSMR, PAK4, PARD6A, PARD6G, PATJ, PCK1, PDCD4, PDGFA, PDGFC, PDGFD, PDPK1, PGF, PHLPP1, PHLPP2, PIAS1, PIAS2, PIAS3, PIAS4, PIK3CA, PIK3CD, PIK3CG, PIK3R2, PIK3R3, PIP5K1A, PIP5K1C, PKN1, PLA2G10, PLA2G1B, PLA2G2C, PLA2G2D, PLA2G2F, PLA2G3, PLA2G4B, PLA2G4C, PLA2G4D, PLA2G4F, PLA2G5, PLAU, PLAUR, PLCB1, PLCB2, PLCD3, PLCD4, PLCE1, PLCG1, PLCG2, PLCZ1, PLD1, PLD2, PLIN1, PLN, PLPP1, PPARA, PPARG, PPM1A, PPM1B, PPP1CB, PPP1R12A, PPP1R12B, PPP1R12C, PPP2CA, PPP2CB, PPP2R1A, PPP2R2B, PPP2R2C, PPP2R3B, PPP2R5A, PPP2R5B, PPP2R5C, PPP2R5D, PPP2R5E, PPP3CB, PPP3CC, PPP3R2, PRICKLE1, PRKAA1, PRKACA, PRKACB, PRKACG, PRKCB, PRKCG, PRKCI, PRL, PRLR, PTCH2, PTGS2, PTK2, PTPN11, PTPN2, PTPN5, PTPN6, PTPN7, PTPRB, PTPRJ, PTPRM, PXN, RAF1, RALA, RALB, RALBP1, RALGDS, RAP1A, RAPGEF2, RAPGEF5, RASA2, RASA4, RASA4B, RASAL2, RASAL3, RASGRF1, RASGRP1, RASGRP4, RASSF1, RBL2, RBX1, RCAN1, RCAN2, RELN, RGL1, RIN1, ROCK1, ROCK2, RPS6, RPS6KA1, RPS6KA2, RPS6KA4, RPS6KA5, RPS6KA6, RPS6KB1, RPS6KB2, RPTOR, RRAS2, RXRA, RXRG, S1PR1, S1PR2, S1PR4, S1PR5, SCD5, SCP2, SDC2, SENP2, SERPINE1, SFRP4, SFRP5, SGK1, SGK2, SGK3, SGPP2, SH2D2A, SHC1, SHC2, SHC3, SHOC2, SIAH1, SIN3A, SKP1, SLC16A10, SLC16A2, SLC22A1, SLC22A3, SLC27A1, SLC27A4, SLC27A6, SLC44A2, SLC44A3, SLC44A4, SLC44A5, SLC5A7, SLCO1C1, SMAD1, SMAD2, SMAD3, SMAD6, SMAD7, SMAD9, SMPD1, SMURF1, SMURF2, SOCS5, SOCS6, SORBS1, SOS1, SOS2, SOST, SOX2, SPDYA, SPHK1, SPHK2, SPP1, SPTLC3, SSX2IP, STAM2, STAT1, STAT2, STAT4, STAT5A, STAT6, STK11, STK36, STK4, STMN1, SYK, SYNGAP1, TAOK3, TBC1D4, TBL1XR1, TBL1Y, TCF7, TCL1A, TCL1B, TEAD1, TEAD2, TEAD3, TEK, TFAP4, TFDP1, TGFA, TGFB1, TGFB2, TGFB3, TIMP3, TJP1, TLR2, TLR4, TNC, TNF, TNFRSF1A, TNN, TNR, TNXB, TP73, TRADD, TRAF6, TSC1, TSC2, TSLP, TWIST2, UBC, UCP1, VANGL1, VAV2, VEGFA, VEGFC, VEGFD, WAS, WASF1, WASF3, WASL, WNT10A, WNT11, WNT2B, WNT3, WNT3A, WNT4, WNT5A, WNT6, WNT7B, WNT9A, WNT9B, WTIP, WWC1, WWTR1, YAP1, YES1, YWHAB, YWHAE, YWHAG, YWHAH, YWHAZ, ZFP91, ZFYVE16, ZIC2
Column: Table_2.xls-Sheet1-Unnamed_8
Caption: unrelated results due to software recognition errors are removed ( Supplementary Tables 1 , **2**)  Genesets of 10 hallmarker  Click here for additional data file

Genes (398): ACTB, ACTG1, ACTN2, ADCY1, ADCY2, ADCY3, ADCY4, ADCY7, ADCY9, ARHGAP35, ARHGAP5, ARRB1, ATF4, ATF6B, ATM, ATP6AP1, ATP6V0A1, ATP6V0A2, ATP6V0A4, ATP6V0C, ATP6V0E1, ATP6V1C1, ATP6V1C2, ATP6V1D, ATP6V1E1, ATP6V1E2, ATP6V1F, ATP6V1G1, ATP6V1G2, ATP6V1G3, ATP6V1H, BCL10, BCL2, BCL2A1, BCL2L1, BIRC3, BLNK, BRAF, C3, CADM1, CADM3, CALR, CARD11, CASP8, CCL13, CCL14, CCL15, CCL16, CCL18, CCL19, CCL20, CCL22, CCL23, CCL24, CCL26, CCL28, CCL3, CCL3L1, CCL3L3, CCL4, CCL4L1, CCL4L2, CCL5, CCL7, CCR1, CCR10, CCR2, CCR5, CCR6, CCR7, CCR8, CCR9, CD14, CD209, CD22, CD226, CD274, CD276, CD28, CD34, CD36, CD4, CD40, CD40LG, CD58, CD80, CD86, CD8B, CD99, CDH1, CDH2, CDH3, CDH4, CEBPB, CFLAR, CHUK, CLDN1, CLDN10, CLDN11, CLDN14, CLDN15, CLDN19, CLDN2, CLDN20, CLDN23, CLDN24, CLDN3, CLDN4, CLDN5, CLDN6, CLDN9, CLEC4M, CLEC7A, CNTN2, CNTNAP1, CNTNAP2, COLEC11, CREB1, CREB3L1, CREB3L2, CREB3L3, CREB3L4, CREB5, CRKL, CSNK2A3, CSNK2B, CTNNA3, CTNNB1, CTNND1, CTSL, CTSS, CXCL1, CXCL10, CXCL11, CXCL12, CXCL13, CXCL16, CXCL2, CXCL5, CXCL8, CXCR2, CXCR3, CXCR4, CXCR5, CXCR6, CYBA, CYBB, DAB2IP, DNAJC25, DNAJC25-GNG10, DNM1L, DOCK2, DYNC1H1, DYNC1I2, DYNC1LI2, DYNC2H1, EDN1, EEA1, ELMO1, ERC1, EZR, FCGR2A, FCGR2C, FCGR3B, FOS, FOXO3, GLG1, GNAI3, GNB1, GNB4, GNB5, GNG10, GNG11, GNG12, GNG13, GNG2, GNG3, GNG4, GNG8, GNGT1, GRB2, GRK1, GRK2, GRK4, GRK5, GRK7, GSK3A, GSK3B, HCK, HGS, HLA-A, HLA-B, HLA-C, HLA-DMA, HLA-DMB, HLA-DOA, HLA-DOB, HLA-DPB1, HLA-DQA2, HLA-DQB1, HLA-DRA, HLA-DRB3, HLA-DRB4, HLA-DRB5, HLA-E, HLA-F, HLA-G, ICAM1, ICAM3, ICOS, ICOSLG, IKBKB, IL15, IL1B, IL6, IRAK4, ITCH, ITGA2, ITGA4, ITGA5, ITGA8, ITGA9, ITGAL, ITGAM, ITGB2, ITGB3, ITGB7, ITGB8, ITK, JAG1, JAK3, LCK, LIF, LRRC4, LRRC4B, LTB, LTBR, LY6G5B, LY96, LYN, M6PR, MADCAM1, MALT1, MAP2K1, MAP2K4, MAP2K7, MAP3K14, MAP3K5, MAP3K7, MAP3K8, MAPK1, MAPK10, MAPK12, MAPK13, MAPK3, MARCO, MC1R, MLKL, MMP14, MMP3, MPO, MPZ, MPZL1, MRC1, MYD88, MYL12A, MYL12B, MYL5, MYL7, MYL9, NECTIN2, NECTIN3, NEGR1, NEO1, NFKB1, NFKB2, NFKBIA, NFKBIB, NLGN3, NLGN4X, NOD2, NOS1, NOX1, NOX3, NRAS, NRXN1, NRXN2, NTNG2, PDCD1LG2, PECAM1, PF4, PF4V1, PIAS4, PIK3C3, PIK3CA, PIK3CD, PIK3CG, PIK3R2, PIK3R3, PLA2R1, PLAU, PLCB1, PLCB2, PLCG1, PLCG2, PPBP, PPP1R9B, PRKACA, PRKACB, PRKACG, PRKCB, PRKCD, PRKCG, PTGS2, PTK2, PTK2B, PTPN11, PTPRM, PVR, PXN, RAB7A, RAF1, RAP1A, RIGI, RILP, RIPK1, RIPK3, ROCK1, ROCK2, RPS6KA4, RPS6KA5, SCARB1, SDC2, SEC22B, SEC61A1, SEC61B, SELE, SELL, SELP, SFTPA1, SFTPA2, SHC1, SHC2, SHC3, SIGLEC1, SOS1, SOS2, STAT1, STAT2, STX12, STX18, STX7, SYK, TAB3, TAP2, TCIRG1, TFRC, THY1, TICAM1, TIGIT, TIRAP, TLR2, TLR4, TLR6, TNF, TNFAIP3, TNFRSF13C, TNFRSF1A, TNFRSF1B, TNFSF13B, TRADD, TRAF3, TRAF5, TRAF6, TRIM25, TUBA1A, TUBA1B, TUBA1C, TUBA3D, TUBA3E, TUBA4A, TUBAL3, TUBB4B, TUBB6, TUBB8, TXK, UBE2I, VAV1, VAV2, VAV3, VCAN, VEGFC, VTCN1, WAS, WASL, XCL1, XCL2, XIAP
Column: Table_2.xls-Sheet1-Unnamed_9
Caption: unrelated results due to software recognition errors are removed ( Supplementary Tables 1 , **2**)  Genesets of 10 hallmarker  Click here for additional data file

Genes (90): ADCY2, ADH1A, ADH1B, ANK3, APC, ASH1L, ATM, BRAF, BRCA1, CACNA1C, CACNA1E, CACNA1G, CACNA1H, CACNA1S, CARD11, CASP8, CD4, CDH1, CDH4, CDKN1A, CDKN2A, CFTR, CHEK1, CHEK2, CNTNAP2, COL21A1, COL6A5, CR1, CR2, CREBBP, CTNNB1, DNMT3A, DYNC1H1, DYNC2H1, EP300, EPHA2, ERC1, FGFR2, FLNC, FLT3, GRIN2A, GRIN2B, HDAC4, HLA-A, HNF1A, HSP90AB1, IDH1, IDH2, IRF5, ITPR2, KIR2DL1, KIR2DL2, KIT, LAMA1, LAMA5, LRP2, LRP6, MAP2K4, MAP3K1, MET, MPDZ, MTOR, MYH1, MYH4, MYH9, NCOR1, NF1, NOS1, NOTCH4, NRAS, NRXN1, PIAS3, PIK3CA, PLCE1, PMS2, PPM1D, PTPN11, RELN, RET, SEC22B, SPTA1, SPTAN1, STK11, SYMPK, TLN2, TNFAIP3, TNR, TNXB, VCAN, ZFHX3
Column: Table_3.xls-Sheet1-Supplementary_Table3_Specific_genes_in_34_cancer_type_of_mutation
Caption: et al., 2014. This data was used for the processing of CNV data ( **Supplementary Table 3**)  Specific genes in 34 cancer type of mutation  Click here for additional data file

Genes (30): ACO1, ADH1A, ADH1B, CCNA1, CCR8, CDH3, CDKN2A, CNKSR3, DLG1, EXOC4, HLA-DQA2, HLA-DQB1, HLA-DRB4, IDH3B, IGLL1, JUND, KIR2DS2, KIR2DS4, MAGI1, NEGR1, PLD1, PPM1B, PPP2R3B, ROCK1, SOST, SSBP1, TAP2, TNFSF4, TUBA3D, UGT2B28
Column: Table_3.xls-Sheet2-Supplementary_Table3_Specific_genes_in_34_cancer_type_of_CNV
Caption: et al., 2014. This data was used for the processing of CNV data ( **Supplementary Table 3**)  Specific genes in 34 cancer type of mutation  Click here for additional data file

Paper: PMC7013921 (part 2 of 2)
